Gene lists read by software from the paper's tables and supplementary files (Rummagene). Names were converted to human gene symbols, whatever the organism studied; row order is not kept.

Genes (2047): AADAC, AAMP, AAR2, ABAT, ABCA10, ABCA13, ABCA5, ABCA6, ABCA9, ABCB1, ABCB11, ABCC5, ABCC9, ABCG1, ABCG2, ABHD15, ABL1, ABR, ACAA1, ACAA2, ACADS, ACAT1, ACCS, ACER2, ACHE, ACO2, ACOT11, ACOT7, ACOT8, ACOT9, ACOX1, ACSF2, ACSF3, ACSL1, ACSL4, ACSS2, ACVR1B, ACVR1C, ACVRL1, ADAM28, ADAM9, ADAMTS6, ADAMTS9, ADAMTSL1, ADAMTSL5, ADAT3, ADCK2, ADCY4, ADCY6, ADCY9, ADGRF1, ADGRG6, ADGRL1, ADGRL3, ADH6, ADIRF, ADM, ADRA2A, ADRM1, ADTRP, AFF2, AFG3L2, AGBL4, AGFG2, AGMAT, AGO1, AGO4, AGPAT1, AGPAT2, AGR2, AGR3, AHCYL2, AHI1, AHNAK2, AHR, AIFM1, AIFM2, AIFM3, AIMP2, AKAP19, AKNA, AKR7A2, ALAD, ALAS1, ALCAM, ALDH16A1, ALDH18A1, ALDH1L1, ALDH5A1, ALDH6A1, ALDOB, ALDOC, ALKBH7, ALS2, ALS2CL, AMH, AMN, AMOTL2, AMY2B, ANGPT2, ANGPTL1, ANKAR, ANKH, ANKRD18A, ANKRD36, ANKRD36C, ANKRD50, ANKRD52, ANKRD9, ANO10, ANO6, ANPEP, ANTKMT, ANXA1, ANXA10, ANXA3, ANXA5, AP1B1, AP2A2, AP2S1, AP3S2, APOB, APOBEC1, APOBEC3A, APOBEC3B, APOBR, APOL1, APPL2, AQP5, AQP8, ARF3, ARF6, ARFGAP3, ARG1, ARGLU1, ARHGAP10, ARHGAP17, ARHGAP28, ARHGAP29, ARHGAP39, ARHGAP44, ARHGEF10L, ARHGEF11, ARHGEF18, ARHGEF28, ARHGEF3, ARHGEF37, ARHGEF38, ARHGEF9, ARL2, ARMCX3, ARPIN-AP3S2, ARRB1, ARSJ, ARX, ASAP3, ASB13, ASB7, ASF1B, ASPG, ASPH, ASPHD2, ATF7IP2, ATG4D, ATG9A, ATM, ATN1, ATOH1, ATP13A1, ATP1A1, ATP5F1A, ATP5F1B, ATP5F1D, ATP5MC1, ATP5ME, ATP5PF, ATP6V0D1, ATPAF1, ATRN, ATXN1, AURKAIP1, AVPI1, AXIN1, AZGP1, B3GALT1, B3GALT2, B3GNT6, B3GNT7, B3GNT8, B4GALNT2, B4GALT1, B4GALT5, BACE2, BACH2, BAG6, BAHCC1, BAHD1, BAMBI, BAZ2B, BBOX1, BCAR1, BCAS4, BCAT2, BCKDK, BCL11A, BCL2L10, BCL2L11, BCL2L15, BCL3, BCL7A, BDH1, BEST1, BEST2, BEST4, BHLHE40, BHLHE41, BICDL2, BICRA, BIRC3, BLOC1S1, BLOC1S5, BMAL2, BMF, BMP2, BMP3, BNIP2, BORCS8-MEF2B, BRAT1, BRD4, BRF1, BRMS1, BRPF3, BSG, BTAF1, BTBD2, BTBD3, BTN3A1, BTN3A3, BTNL9, C11orf91, C12orf75, C1GALT1, C1orf115, C1orf226, C22orf15, C22orf39, C2CD4A, C3orf52, C4BPB, C5, C6orf136, C6orf141, C8orf82, C9orf40, C9orf72, CA1, CA12, CA2, CA4, CA7, CABLES2, CADPS2, CALU, CAMK1D, CAMSAP3, CAPN11, CAPN12, CAPN13, CAPN14, CAPN5, CAPN6, CAPN8, CAPRIN2, CAPZB, CARD6, CASKIN1, CASP4, CAT, CATSPERB, CBFA2T2, CBFA2T3, CBLC, CBR1, CBS, CBX6, CC2D1A, CCDC124, CCDC14, CCDC152, CCDC175, CCDC198, CCDC30, CCDC85C, CCDC88A, CCDC88C, CCDC97, CCL20, CCL21, CCL23, CCN6, CCND2, CCND3, CCNJL, CCNL1, CCNL2, CCNO, CCNP, CCSER1, CD109, CD177, CD19, CD22, CD55, CD58, CD68, CD79B, CD99, CDC42BPG, CDC42EP4, CDH11, CDH3, CDHR1, CDHR5, CDIP1, CDK16, CDK20, CDK2AP2, CDKN2B, CDT1, CDX1, CDX2, CEACAM1, CEACAM18, CEACAM3, CEACAM6, CEACAM7, CEBPA, CELSR3, CEMIP, CENPM, CEP85L, CERK, CES2, CES3, CFAP410, CFAP44, CFAP70, CFB, CFH, CFL1, CHAC1, CHAD, CHCHD10, CHD5, CHFR, CHGA, CHGB, CHL1, CHMP1A, CHMP2A, CHMP4B, CHP1, CHP2, CHRM3, CHRNA1, CIC, CIDEC, CIPC, CISD3, CISH, CITED2, CKB, CLCA1, CLCN2, CLDN1, CLDN12, CLDN14, CLDN18, CLDN2, CLDN22, CLDN3, CLDN7, CLEC16A, CLIC5, CLIC6, CLIP2, CLK1, CLK4, CLOCK, CLPTM1, CLSTN1, CLTCL1, CLU, CMIP, CMTM4, CNDP2, CNN3, CNNM2, CNNM4, CNPPD1, CNTFR, CNTN4, COA3, COASY, COL11A1, COL12A1, COL24A1, COL27A1, COL28A1, COL4A5, COL4A6, COL5A2, COL6A3, COPS6, COQ4, COQ9, CORO1B, CORO2B, CORO7-PAM16, COX20, COX4I1, COX5A, COX5B, COX6A1, COX6B1, COX8A, CPED1, CPM, CPNE2, CPNE5, CPPED1, CPS1, CPT1A, CPT1B, CPT2, CPTP, CR2, CRAT, CRB3, CREB3L2, CREB5, CRYBG3, CRYL1, CRYZ, CS, CSK, CSNK1D, CTDNEP1, CTDSP2, CTSA, CTSD, CTSE, CTSZ, CUEDC2, CWH43, CXCL1, CXCL11, CXCL2, CXCL3, CXCL8, CYB561A3, CYBA, CYC1, CYCS, CYP27A1, CYP2B6, CYP2C18, CYP3A4, CYP3A5, CYP4X1, CYP51A1, CYP7B1, DAB2IP, DACT1, DACT2, DAGLA, DAO, DAPK1, DCDC2, DCTPP1, DCXR, DDAH2, DDC, DDHD1, DDIT4, DDR1, DDT, DDTL, DDX43, DDX49, DDX54, DEPP1, DGCR2, DGKD, DGKE, DGKH, DGKQ, DHRS11, DIO3, DISP2, DLEC1, DLEU7, DMAC2, DMKN, DMTF1, DMXL2, DNAH14, DNAH2, DNAH5, DNAH9, DNAI4, DNAJB9, DNAJC10, DNAJC11, DNHD1, DNPEP, DOLPP1, DOT1L, DPP10, DPP3, DPP4, DPY19L1, DPY19L3, DRD5, DRGX, DSG3, DTX4, DUOX1, DUOX2, DUOXA1, DUOXA2, DUSP16, DUSP23, DUSP4, DUSP8, DYNLL2, DYNLT3, E2F2, ECE1, ECH1, ECHS1, ECI1, ECM1, ECM2, ECSIT, ECT2, EDA, EDC4, EDN2, EDNRA, EEIG1, EFHC1, EIF3K, EIF5A2, ELAVL1, ELF4, ELOB, ELOVL7, EMC10, ENDOG, ENO3, ENPP4, ENTPD1, ENTPD3, ENTPD5, ENTPD8, ENTREP2, EPAS1, EPB41L1, EPB41L3, EPB41L4B, EPHA3, EPHB1, EPHB2, EPHX1, EPHX2, EPHX4, EPN1, EPN3, EPPK1, ERAL1, ERBB2, ERBB4, ERF, ERFE, ERO1A, ERRFI1, ERV3-1, ESCO1, ESPN, ESRRA, ETFB, ETFDH, ETHE1, ETNK1, ETV1, ETV4, EVI2B, EXOC3, EXOSC6, EYA2, F2R, F3, FABP1, FADS1, FADS6, FAM111A, FAM151A, FAM177B, FAM217A, FAM222A, FAM234A, FAM3B, FAM3C, FAM43A, FAM53B, FASTKD4, FAT4, FAU, FBL, FBLIM1, FBN2, FBRS, FBRSL1, FBXL14, FBXL15, FBXL18, FBXL2, FBXO31, FBXO46, FBXW10B, FBXW5, FCGBP, FCGRT, FDCSP, FEM1A, FER, FEZF1, FGF2, FGFR2, FGFR3, FHAD1, FHIP1A, FIBCD1, FIBIN, FIZ1, FKBP10, FKBP14, FKBP1A, FKBP4, FLOT2, FLT1, FLVCR2, FMO3, FN3K, FN3KRP, FNBP4, FOSB, FOSL2, FOXD2, FOXK2, FOXN3, FOXQ1, FRA10AC1, FRAS1, FREM1, FRMD6, FRY, FTH1, FTL, FUS, FUT5, FUT8, FZD5, G6PC1, GAA, GAB2, GABRE, GABRP, GAD1, GADD45B, GAK, GALNT5, GALNT6, GAREM2, GARIN5A, GAS6, GATA4, GATA5, GATAD2A, GATD3, GBP2, GCNA, GCNT2, GFOD1, GFOD2, GGA2, GGT1, GGT6, GGT7, GIPC1, GIPC2, GIPR, GIT1, GJB1, GJB3, GJB4, GJB5, GJB7, GJC2, GJD3, GLB1L2, GLCCI1, GLIPR2, GLTP, GMPR, GNA11, GNA15, GNB2, GNG4, GOLGA8A, GOLGA8B, GOT1, GOT2, GPA33, GPAA1, GPCPD1, GPD1, GPD1L, GPI, GPR135, GPR137, GPR15LG, GPR22, GPR37L1, GPR82, GPRC5C, GPRIN2, GPS1, GPT, GPX8, GRAMD1B, GRAMD2B, GRAMD4, GRHL1, GRHL3, GRIN2D, GSAP, GSE1, GSK3A, GSPT2, GSTM4, GSTZ1, GTPBP6, GUCA2A, GUCA2B, GXYLT2, GYS1, H1-0, H1-10, H1-4, H1-5, H2AC11, H2AC12, H2AC13, H2AC14, H2AC16, H2AC17, H2AC21, H2AC4, H2AC7, H2AX, H3C10, H3C12, H3C2, H3C3, H3C4, H3C7, H3C8, H4C2, H4C4, H4C5, H4C8, H6PD, HACL2, HADH, HADHA, HAGH, HCFC1, HERC4, HES2, HES5, HEY1, HHIP, HIGD2A, HINT2, HIPK2, HIRA, HLA-A, HLA-G, HMCES, HMCN2, HMGB3, HMGCS2, HMOX1, HNF1B, HNF4A, HNRNPAB, HNRNPDL, HNRNPUL1, HNRNPUL2, HOMER1, HOOK3, HOXA7, HOXB13, HP, HPCA, HPCAL1, HPS1, HR, HRCT1, HS3ST1, HS3ST4, HS3ST6, HS6ST1, HS6ST2, HSD11B2, HSD17B10, HSD17B2, HSD3B2, HSPA13, HSPA1A, HSPA2, HSPA4L, HSPB1, HSPBP1, HTR1D, HTR2B, HUNK, HYAL1, HYDIN, IBA57, IBTK, ICA1, ID1, ID3, IDH3A, IDH3B, IDH3G, IFI44, IFIT3, IFT80, IFT81, IGFALS, IGFBP2, IGFBP3, IGFBP4, IGSF8, IGSF9, IHH, IKBIP, IL17D, IL1A, IL1B, IL1RN, IL32, IL33, IL6R, ILDR1, IMMT, IMP3, IMPA2, IMPG1, INPP5A, INPP5J, INSC, INSIG1, INSR, INSYN2A, INTS1, INTS5, IRAK2, IRF2BP1, IRF2BPL, IRS1, ISOC2, ISX, ITGA1, ITGA10, ITGA2, ITGA7, ITGAV, ITGB6, ITGB8, ITM2C, ITPKA, IVD, IVNS1ABP, JAK2, JMJD1C, JMJD8, JUND, JUP, KANK4, KANSL1L, KBTBD11, KCNE3, KCNG1, KCNG3, KCNH8, KCNJ13, KCNJ2, KCNJ3, KCNK5, KCNMA1, KCNQ1, KCNV1, KCTD14, KCTD17, KDELR3, KDM4A, KDM4B, KDM6B, KHDC4, KHK, KHSRP, KIAA0513, KIAA1549, KIAA1549L, KIAA2013, KIF12, KIF26A, KIFC3, KLF13, KLF9, KLHL30, KLHL33, KLHL34, KLHL41, KLK1, KLK10, KLK11, KLK15, KLK6, KLK7, KLK8, KMO, KMT2B, KPTN, KREMEN1, KRI1, KRT15, KRT7, KRT80, KSR2, KYNU, LACC1, LACTB2, LAMA4, LAMB2, LAMC1, LAMC2, LAMTOR4, LAPTM4B, LCA5L, LCMT1, LCN2, LDHD, LDLR, LDLRAP1, LETM1, LFNG, LGALS2, LGALS3BP, LGALS4, LGALS9, LIF, LIMCH1, LIMK2, LIN7A, LIPC, LIPG, LLGL2, LMNB2, LMO4, LMTK1, LMTK2, LONP1, LPAR6, LPCAT2, LPCAT3, LPGAT1, LPIN1, LRCH1, LRP12, LRP2BP, LRP3, LRP5, LRP8, LRRC17, LRRC26, LRRC34, LRRC47, LRRC56, LRRC8E, LRRD1, LRRIQ4, LRRK1, LRRN2, LRRTM2, LTK, LYST, LYZ, LZTFL1, MAB21L4, MACC1, MACF1, MAFF, MAML1, MANBA, MANEA, MAOA, MAP2K2, MAP2K6, MAP3K11, MAP3K20, MAP3K5, MAP4K3, MAP7D2, MAPK13, MAPK15, MAPK3, MAPRE3, MARK2, MARS2, MAST2, MATCAP2, MATN2, MAVS, MAZ, MB, MBD3, MBD6, MBOAT1, MCM2, MCRIP2, MCRS1, MDFI, MDH2, MDK, ME1, ME2, MED16, MED24, MED25, MEF2B, MEGF11, MEGF6, MEGF8, MEIS2, MEP1B, MESP2, MET, METRNL, MFAP5, MGAT4B, MGRN1, MGST1, MICOS13, MIDEAS, MIDN, MIEF1, MIEN1, MIGA2, MINAR1, MINDY2, MINK1, MKNK2, MLH3, MLLT1, MLPH, MLXIP, MMACHC, MMP1, MMP13, MMP15, MMP7, MNMIP1, MOB3A, MOCS1, MOGAT2, MPI, MPND, MPP3, MPP7, MPST, MRPL11, MRPL23, MRPL27, MRPL34, MRPL38, MRPL4, MRPL41, MRPS24, MRPS34, MS4A10, MS4A12, MSANTD2, MSI1, MSLN, MSMO1, MSRB1, MSS51, MST1, MSX2, MT-ATP6, MT-ATP8, MT-CO2, MT-CYB, MT-ND1, MT-ND4, MT-ND4L, MT-ND5, MT-ND6, MT1E, MT1F, MT1G, MT1M, MT1X, MT2A, MTCL1, MTHFD2, MTMR2, MTTP, MUC17, MUC3A, MUC5AC, MUC6, MUL1, MVB12B, MVP, MXRA8, MYBL2, MYBPC1, MYBPC3, MYCN, MYD88, MYEOV, MYH14, MYO1D, MYOM3, MYRFL, MYRIP, MZT2B, N4BP2L2, NAA38, NAA60, NAAA, NAALADL1, NABP1, NACA2, NACC1, NAPA, NAPRT, NAXE, NBL1, NCK2, NCKIPSD, NCOA7, NDNF, NDRG1, NDRG2, NDST1, NDUFA10, NDUFA11, NDUFA13, NDUFA2, NDUFA3, NDUFA8, NDUFAF3, NDUFB10, NDUFB11, NDUFB7, NDUFB9, NDUFS2, NDUFS3, NDUFS6, NDUFS7, NDUFS8, NDUFV1, NEBL, NECTIN1, NEDD4, NELFB, NELL1, NETO2, NEU1, NEU4, NEURL1, NEURL1B, NEUROD1, NFE2L3, NFIC, NFIX, NFKBIB, NFKBIZ, NGFR, NHERF1, NHLRC3, NHS, NHSL1, NHSL3, NIBAN2, NICOL1, NID2, NKTR, NMNAT2, NMRK1, NOL4L, NOP53, NOS2, NOSIP, NOTCH1, NPHP3, NPNT, NPTX2, NQO2, NR0B2, NR1H3, NR1H4, NR2F6, NRARP, NSMCE1, NSMF, NT5DC3, NT5E, NTRK2, NTSR1, NUAK2, NUBP2, NUCB1, NUCB2, NUDT13, NUDT16L1, NUMA1, NUP62CL, NXF3, NXPE4, OAF, OASL, OBSCN, ODF2L, OGDHL, OGFOD3, OGT, OLFM3, OMD, OMG, ONECUT2, OPN3, OR2W3, OSBPL3, OSBPL8, OSMR, OSR1, OSTC, OTOP2, OTUD7A, P2RY1, P3H3, P4HA1, PACSIN2, PADI2, PAK4, PAM, PAPSS2, PAQR5, PARP14, PARP8, PARS2, PAX5, PAX9, PAXBP1, PBLD, PBX1, PCBP2, PCDH18, PCDH20, PCDHGC3, PCGF2, PCIF1, PCK2, PCMTD1, PCNX2, PCNX3, PCSK1N, PCSK9, PDE10A, PDE3A, PDE6A, PDE8A, PDGFRA, PDK2, PDLIM1, PDLIM2, PDP1, PDXP, PDZD2, PDZK1IP1, PEPD, PER1, PER2, PER3, PEX11A, PEX26, PFKL, PGAP1, PGAP3, PGAP6, PGGHG, PGLS, PGM1, PGM3, PHGR1, PHLDA1, PHLDB2, PHLPP2, PIAS4, PIGO, PIGZ, PIK3C2B, PIK3C2G, PIK3R2, PILRB, PITPNM2, PITX1, PITX2, PIWIL1, PKIB, PKIG, PLA2G3, PLAAT2, PLAAT3, PLAGL2, PLCD1, PLCD3, PLEKHG6, PLEKHH2, PLEKHJ1, PLLP, PLOD2, PLP2, PLPP1, PLS3, PLSCR2, PLXDC1, PLXNA3, PM20D2, PMP22, PNISR, PNPLA6, PODXL, POFUT1, POLD1, POLDIP3, POLI, POLR3H, POLRMT, PON3, POPDC3, POR, POSTN, POU5F1, PPARGC1A, PPARGC1B, PPDPF, PPFIA3, PPIF, PPIL3, PPP1CA, PPP1R12B, PPP1R14C, PPP1R16A, PPP2R1A, PPP2R3A, PPP2R5D, PPTC7, PRAC1, PRADC1, PRAG1, PRCC, PRDM1, PRDM5, PRDM8, PRDX2, PRKAA2, PRKAB2, PRKACA, PRKAR1B, PRKCD, PRKD2, PRKG2, PRMT2IP, PRNP, PROB1, PRODH, PROM2, PROSER2, PRPF39, PRR13, PRR15, PRR5L, PRRC2A, PRRX1, PRSS22, PRSS35, PRSS48, PRSS8, PRXL2A, PRXL2B, PRXL2C, PSAT1, PSCA, PSKH1, PSMB10, PSMD11, PSMD2, PSMD3, PSORS1C1, PTAFR, PTBP2, PTGES2, PTGR1, PTK6, PTPA, PTPDC1, PTPN13, PTPRF, PTPRT, PUF60, PWWP2B, PXMP2, PYCARD, PYGO1, PYGO2, PYY, RAB11B, RAB19, RAB1B, RAB27B, RAB3B, RAB40C, RAB4B, RAB6B, RABEP2, RABL6, RAD23A, RAD51B, RAET1E, RALY, RAP1B, RAPGEF3, RAPGEF4, RAPGEFL1, RARA, RASA2, RASD2, RASGRF2, RASL11A, RAVER1, RBM10, RBM42, RBM6, RBPMS, RDH11, RDH5, REG1A, REG4, RELB, REPIN1, RERE, RETREG2, RETSAT, REXO1, RFXANK, RGL3, RGS2, RGS3, RGS5, RGS6, RHBDD2, RHOBTB1, RHOU, RILP, RIMS4, RIN3, RNF10, RNF157, RNF183, RNF187, RNF19A, RNF223, RNF26, RNF44, RNF5, RNLS, RNPEPL1, RNPS1, ROBO1, ROMO1, RORA, RPA1, RPA4, RPGRIP1, RPIA, RPL18, RPL28, RPL39, RPL8, RPLP1, RPLP2, RPP25, RPS16, RPS19, RPS21, RPS28, RPS6KA1, RPS6KA6, RPS9, RSRP1, RTN2, RXRA, RYR2, S100A11, S100P, SAA1, SAA2, SAMD1, SAMD14, SAMD5, SAMD9L, SAMM50, SART1, SATB2, SBSPON, SC5D, SCAF1, SCAMP2, SCAMP5, SCAND1, SCAP, SCD, SCEL, SCGN, SCNN1B, SCNN1G, SCO1, SCRIB, SCUBE2, SDHAF1, SDHB, SDHD, SDK2, SDR16C5, SDR42E1, SDSL, SEC11C, SEC14L2, SEC14L5, SEC16B, SEC24D, SECTM1, SELENBP1, SELENOP, SEMA3E, SEMA5A, SEMA6A, SEMA6D, SEMG1, SEMG2, SENP7, SEPHS2, SERINC2, SERINC5, SERPINA9, SERPINB5, SERPINE2, SESN2, SESTD1, SETD7, SF3A1, SF3A2, SFXN1, SFXN3, SFXN5, SGIP1, SGK1, SGK2, SGMS1, SGMS2, SGTA, SH2B1, SH2D7, SH3BP1, SH3TC2, SHD, SHISA2, SHKBP1, SHOC1, SHROOM2, SI, SIGIRR, SIM2, SIPA1L3, SIRAL2, SIRT6, SIVA1, SLC10A2, SLC10A7, SLC12A4, SLC13A2, SLC14A2, SLC16A1, SLC16A4, SLC17A5, SLC17A8, SLC17A9, SLC19A1, SLC19A3, SLC20A1, SLC20A2, SLC22A15, SLC22A5, SLC23A1, SLC23A3, SLC25A10, SLC25A11, SLC25A20, SLC25A23, SLC25A27, SLC25A29, SLC25A33, SLC25A34, SLC25A39, SLC25A42, SLC25A5, SLC25A6, SLC26A2, SLC26A3, SLC27A4, SLC28A2, SLC28A3, SLC2A5, SLC30A10, SLC30A7, SLC35A1, SLC35A4, SLC35G1, SLC36A1, SLC37A2, SLC38A4, SLC39A3, SLC39A5, SLC3A1, SLC40A1, SLC43A2, SLC44A2, SLC49A4, SLC4A10, SLC4A11, SLC4A4, SLC51A, SLC51B, SLC52A3, SLC5A11, SLC5A9, SLC66A2, SLC66A3, SLC6A14, SLC6A20, SLC6A4, SLC6A9, SLC7A11, SLC7A9, SLC9A1, SLC9A2, SLC9A3, SLC9C1, SLC9D1, SLCO1B3, SLFN13, SLFN5, SLITRK6, SLPI, SMDT1, SMIM5, SMOX, SMPD1, SMPDL3B, SMURF2, SNX15, SNX30, SNX33, SOD3, SORBS3, SOWAHA, SOWAHB, SOX6, SP140L, SP2, SPATA2, SPATA2L, SPATA6L, SPEF2, SPHK2, SPIB, SPICE1, SPINK4, SPIRE1, SPIRE2, SPMIP2, SPMIP4, SPNS2, SPOUT1, SPR, SPRED1, SPTBN2, SQLE, SQOR, SRD5A3, SREBF1, SREBF2, SREK1, SRI, SRL, SSH1, SSNA1, SSTR2, SSTR5, ST14, ST3GAL4, STAP2, STARD4, STARD9, STC1, STEAP3, STIM1, STIM2, STK11, STK3, STRIP2, STRN4, STUB1, STUM, STX1A, STX2, STXBP6, SUCLG1, SUGCT, SULT1A1, SULT1A2, SULT1C2, SULT1C3, SUOX, SUSD1, SUSD2, SUSD6, SVOPL, SYCE1L, SYCP2, SYMPK, SYN3, SYNPO, SYT12, SYT2, SYTL5, TAC3, TACO1, TACSTD2, TADA3, TANK, TAPBP, TAS2R43, TAT, TATDN2, TAX1BP3, TBC1D10B, TBC1D2, TBC1D8, TBC1D9, TBCC, TBL3, TBXAS1, TC2N, TCEA3, TCF3, TCIM, TCL1A, TCN1, TEF, TERF2, TESC, TET3, TEX11, TEX264, TFAP2A, TFCP2L1, TFEB, TFF1, TFF2, TFPI, TGFBI, TGFBR3, THAP3, THAP4, THOC6, THOP1, THRA, TIA1, TIGD5, TIMM13, TIMP1, TJP3, TKFC, TLCD2, TLCD4, TLE2, TLE3, TLE5, TLL2, TLR4, TLX1, TM4SF1, TM4SF20, TM4SF4, TMC3, TMCC3, TMEM129, TMEM165, TMEM171, TMEM176A, TMEM179B, TMEM201, TMEM219, TMEM229B, TMEM236, TMEM238, TMEM250, TMEM263, TMEM37, TMEM38B, TMEM39A, TMEM45A, TMEM54, TMEM63C, TMEM67, TMEM72, TMEM82, TMEM8B, TMEM92, TMEM94, TMIGD1, TMPRSS3, TMT1A, TMT1B, TMTC1, TNFRSF10B, TNFRSF11B, TNFRSF12A, TNFSF15, TNFSF9, TNK1, TNNC2, TNPO2, TNS3, TOM1L2, TOMM22, TOMM40, TOP6BL, TP53, TP53INP2, TPBG, TPD52L1, TPH1, TPK1, TPM4, TPRN, TRABD2A, TRAF7, TRERF1, TRIB2, TRIB3, TRIM16, TRIM28, TRIM29, TRIM58, TRIM6, TRIM7, TRIM9, TRNP1, TRPC4, TRPM4, TRPM6, TSC22D4, TSHZ1, TSKU, TSLP, TSPAN14, TSPAN5, TSPAN7, TSPYL6, TST, TTBK1, TTC14, TTC22, TTC38, TTC9, TTLL12, TTN, TUBAL3, TUBB2A, TUBB4B, TUFM, TUSC3, TWSG1, TXN2, TXNDC5, TXNRD2, TYW5, U2AF2, UACA, UBA6, UBAC1, UBALD2, UCK2, UCP2, UGDH, UGGT2, UGT1A10, UGT1A3, UGT1A4, UGT1A5, UGT1A6, UGT1A7, UGT1A8, UGT1A9, UGT2A3, UGT2B15, UGT2B17, UNC5B, UNC5CL, UPF1, UQCC3, UQCR11, UQCRC1, UQCRFS1, UQCRQ, URAD, USB1, USF2, USH2A, USP2, USP22, UST, UTRN, VAC14, VAMP2, VAPB, VAV2, VCAN, VDR, VEGFA, VIPR1, VLDLR, VNN1, VPREB3, VPS16, VPS35L, VPS37B, VPS51, VSIG1, VSIR, VSTM5, VWA2, VWA5A, WDR19, WDR27, WDTC1, WIPF2, WIPF3, WIZ, WNK2, WNT11, WSB1, WSCD1, WWC2, WWP2, XAB2, XAF1, XKR9, YBX2, ZBTB10, ZBTB7A, ZBTB7B, ZBTB7C, ZC3H3, ZC3H4, ZCCHC14, ZCCHC3, ZDHHC17, ZER1, ZFAND2A, ZFHX3, ZFHX4, ZG16, ZG16B, ZIC2, ZIC5, ZMAT1, ZMIZ1, ZMYM5, ZMYND15, ZNF117, ZNF213, ZNF217, ZNF219, ZNF292, ZNF296, ZNF358, ZNF423, ZNF432, ZNF518B, ZNF574, ZNF575, ZNF592, ZNF629, ZNF687, ZNF699, ZNF703, ZNF747, ZNF768, ZNF787, ZNF83, ZNF841, ZNF860, ZNRF1, ZSWIM3
Column: pone.0192499.s011.xlsx-Sheet1-Name

Paper: PMC5873940 (part 2 of 2)
